Paper: PMC10024908
Source: Rummagene, which extracts columns of genes from supplementary tables. Genes are given as human symbols even where the study used another organism, and not in the table's order.

Column: pgpm-16-201.nxml--Time
Caption: most of which had an absolute correlation coefficient (ρ) of >0.57, are listed in **Table 2**  Top ten Genes That Significantly Related to Each XYZ Symptom and XYZ Phenome (P<0.05)0.59IMMP1LALKBH3CCDC42TSNARE1CPLX1FGFR4PHACTR1MGAT4BNIPSNAP3A0.65GTF3C6MIA-RAB4BTMEM221SDHBCHRNA3CENPAGYG2FOXA3PIP5KL1
Genes (16): PIF1, LRWD1, NIPSNAP3A, MGAT4B, CBY3, APOBR, FCRL5, INHBB, LAMA5, SIGLEC8, IMMP1L, DYNC2I2, SNORC, RAET1L, ACYP1, ARHGEF18

Column: pgpm-16-201.nxml--ρ
Genes (16): LGALS1, DNAJB5, INO80, MVB12B, NOTCH3, HBG2, AREG, SYT2, NIPSNAP2, ATP6V1G3, VPS9D1, PLXNA2, FIS1, TBC1D16, NRN1L, KLF9

Column: pgpm-16-201.nxml--ρ_1
Genes (15): KIZ, FAR2, MAOB, CNBD2, SP7, CEPT1, IL36R, FOXL2, SSBP2, C8orf48, LRRC75A, ALOX5AP, CEACAM1, GNA12, RGS7BP

Column: pgpm-16-201.nxml--ρ_2
Genes (18): ELMOD3, BDNF, HBA1, HNRNPC, TMEM11, RIPK4, FZD7, PKP1, ASPM, DMAC2, GAL, CASK, PLVAP, PAQR4, CYP4F8, SHARPIN, ACKR1, ATP6V1H

Column: pgpm-16-201.nxml--ρ_3
Genes (17): PKP1, MDGA1, LGALS3BP, NPHP4, SNX15, C1orf174, EPHB4, RSRP1, SUDS3, ALKBH3, CSGALNACT1, SRP9, CLEC4C, ZC3H18, MRPL44, CBX2, SAFB

Column: pgpm-16-201.nxml--ρ_4
Genes (17): CPLX1, GYG2, ALKBH3, PHACTR1, TSNARE1, MGAT4B, NIPSNAP3A, GTF3C6, CCDC42, PIP5KL1, FGFR4, CENPA, TMEM221, SDHB, CHRNA3, IMMP1L, FOXA3
